Gene lists read by software from the paper's tables and supplementary files (Rummagene). Names were converted to human gene symbols, whatever the organism studied; row order is not kept.

Genes (5): IL6, IL10, TJP1, CYP2E1, SREBF2
Column: pharmaceutics-17-00895.nxml-Table_1-Gene_Name

Paper: PMC12298411
